Source: Rummagene, which extracts columns of genes from supplementary tables. Genes are given as human symbols even where the study used another organism, and not in the table's order.

Genes (40): RUNX1, BHLHE41, FOS, CEBPB, BATF3, JUNB, ELK3, STAT3, CIITA, IFI16, ZFP36, IRF5, IRF1, SPI1, EGR1, CEBPA, ZFP36L1, BATF, FLI1, TF, CTCF, MAFB, RELA, KLF6, RREB1, MEF2C, JUN, ZFP36L2, SALL1, MEF2A, EGR2, ATF4, MAFF, HCLS1, HIF1A, NFATC2, TRIM22, MNDA, IRF8, TAL1
Column: 41467_2025_59596_MOESM3_ESM.xlsx-Supplementary_Data_S1-Unnamed_0

Genes (42): ZNF655, IRF2, ZNF25, ZNF490, JUN, ZNF503, JUNB, MEF2A, ZFHX3, EGR2, ELK3, MAF, IRF5, BHLHE41, RUNX1, EGR1, IRF8, BATF3, SPIB, ZFP36L2, NFIC, TF, ZNF844, ZEB2, FOS, RREB1, MAFB, TFEC, ZNF562, NFATC2, ZFP36, CEBPB, KLF6, ELF1, ETS1, BATF, MEF2C, SALL1, IRF1, TAL1, ZFP36L1, ZNF846
Column: 41467_2025_59596_MOESM3_ESM.xlsx-Supplementary_Data_S2-Supplementary_Data_S2_TFs_used_in_the_second_pooled_screen_their_barcodes_and_literature_database_evidence

Genes (121): TRIB3, PLEK, NRP1, DPYD, KLF5, CASP10, EDA2R, PLAGL1, SLA, KIAA0513, DOCK8, VWCE, IL1RAP, SLC26A4, SLC16A7, ABCA13, CDKN1A, ST3GAL1, SETD7, LONRF3, STAMBPL1, PAG1, ARHGAP31, APOB, MCTP1, CPED1, ALOX5AP, FAM20A, PAX5, RERG, PGCKA1, TNFRSF10A, FUT3, LRRK1, SLC43A3, COL8A1, CYBB, WLS, EXPH5, CYP7B1, CPE, TNFRSF10D, ST8SIA4, ART3, SYBU, MEGF9, TUBB6, SMARCA2, ITGA9, TRHDE, LRRC8C, SYK, ENTPD1, PON3, SNX10, INPP4B, PHEX, STX11, ANXA3, MEF2C, COBLL1, SLC2A9, DACH1, SEMA3C, TBC1D9, PRLR, SH3RF2, GABRA4, IL6R, SOAT1, FLI1, RAB27A, IKZF1, CMYA5, PLXNA2, HPSE2, ANKRD22, NCR3LG1, SLC38A12, SVIP, SLC34A2, CCT6B, TRIB1, PRDM1, CD38, COLEC12, RGL1, SLC27A2, ALOX5, ATP8B4, PTCHD4, NFKB1, CFAP161, MAP3K8, ELF4, RUNX1, SLC7A7, CORO2B, SCIN, ALPK1, SIRPA, GAS2, ADAMTS5, ADGRL4, IPCEF1, FYB1, SGPP2, SPI1, FOXP2, FAS, C1orf115, LYZ, SYNE1, MFSD6, SLC27A6, GSG1L, GCH1, PPARG, ATP2C2, NFKBIA, DIO2
Column: 41467_2025_59596_MOESM3_ESM.xlsx-Supplementary_Data_S3-Unnamed_1

Genes (212): NR3C1, COL8A1, ATOSA, SERPINB9, ABCC3, MEGF9, VASH1, CSF1R, ADGRL4, CCPG1, TMEM255B, PLEK, SLPI, NCF2, RNF217, TBX18, CSMD1, OSBPL11, IKZF1, TGFB1, NLRC5, SLC16A3, CTSB, ARHGAP10, FCN1, TFPI2, ST8SIA4, MYO1F, FUT3, ALK, ANXA3, SLA, PTCHD4, ANKRD22, TRPM2, CD38, PRAM1, IL6R, SGPP2, DDX60L, ZNF366, LAPTM5, SLC26A4, S100A9, UBTD1, PON3, SP140L, ENTPD1, HLA-B, TFEC, ADCY4, CPM, SQOR, PTK2B, ABCC6, ELF1, CD74, CMPK2, PROCR, PECAM1, FOSL2, SNX10, ATP2C2, ALDH1A2, BCL6, TNFAIP3, MTARC2, JAK2, DOCK8, SP110, ZCCHC24, SMARCA2, FYB1, CD55, HLA-E, SLC22A4, TTC29, SERPINB1, RFTN1, ZMAT3, PARP9, FMN1, FAM20A, SCARF1, TACC1, IL13RA1, RTL4, CEACAM1, GRN, CCDC88B, LYST, MFAP3L, LRMDA, ARHGAP31, GABRE, NLRP12, AHRR, TNFRSF10D, HVCN1, SV2B, RASIP1, WLS, ITPRIPL2, ELF4, DPYD, ZEB1, STAMBPL1, MX1, PLD1, PIK3R5, SH2D4A, CDKN1A, PTPRE, PLAUR, RAB27A, TNFRSF1B, IRAK3, NDRG1, OLFM4, ARHGAP24, NFKB1, NLRC4, STAB1, ALOX5, PXDC1, STX11, CREB5, OGFRL1, P2RY6, IPCEF1, KIAA0513, CMYA5, SUSD6, NMI, TMOD2, PLXNA2, MBNL2, TRIM22, IL1RAP, TMEM45B, CFAP251, HCK, RCSD1, CD177, SP100, RAPGEF3, APBB1IP, DAB2, ALPK1, PDE4B, SYK, DENND3, TDRD10, TRIM38, LRRC8C, TLR1, RAB31, GAS6, EPSTI1, EMILIN2, CSF3R, IL4R, ABCB4, TM6SF1, ADGRG3, PLVAP, LCP2, SYNE3, LONRF3, SIRPB2, ACSL1, PPARG, SLC40A1, MAP3K5, ITGAM, GCH1, ST3GAL1, INPP5D, AQP9, GGTA1, FOS, MEF2C, B2M, KCNK13, TBC1D9, PSTPIP1, FOXP2, NPAS2, RUNX1, RHOBTB3, GBE1, INPP4B, NFATC2, NRP1, SLC2A9, SLC7A7, EPAS1, GSAP, COLEC12, IL18R1, DACH1, SHE, GSG1L, ST3GAL5, CPQ, IFI16, VIM, NEDD9, ANXA1, CYP1B1, NABP1, CYBB
Column: 41467_2025_59596_MOESM3_ESM.xlsx-Supplementary_Data_S3-Unnamed_4

Genes (270): CMYA5, TIFA, TET2, IL1RAP, DPYD, GRN, MFSD6, PLAGL1, ST8SIA4, GCH1, SLC7A7, FOSL2, CASP1, CYP7B1, FOXP2, LCP2, SH3RF2, KLF5, SYK, PTK2B, SMARCA2, TRIM22, PRAM1, TNFRSF1B, FUT3, KCNK13, SEMA3C, TMBIM1, GABRE, LY75, FAM20A, NDRG1, STAMBPL1, PADI2, CPQ, PLXNA2, TRPM2, NCF2, TNFRSF10D, NFKB1, DAPP1, SLC22A4, SPACA6, TNRC18, ENTPD1, TRHDE, BANK1, CEACAM1, FCGR1A, CYP1B1, CDKN1A, SH3BP5, DACH1, IRF8, CDCP2, ALK, MEF2C, UBTD1, NCR3LG1, SLPI, LYST, ANKRD22, MBD6, CYBB, HP, GBGT1, ADAMTS5, KDM6B, LRRK1, SP140L, PON3, ALOX5, VIM, JAK2, KBTBD12, DNAJC5, SLA, CDO1, RTN1, STOM, OSBPL11, P2RY13, HGF, PXDC1, PLEK, SEMA6D, TCP11L2, SHE, GLRX, SPATA9, GBE1, OLFM4, TTC29, S100A9, PLVAP, SPAG1, WFDC2, SLC2A9, MMP2, RASGEF1B, CD55, FLI1, LRP10, CEBPA, RHOBTB3, MYO1F, SPI1, MTARC2, IFI16, RASIP1, OLR1, PAX5, ANXA1, SUSD6, SLC16A3, ARHGAP24, ST8SIA6, HIP1R, TFPI2, GABRB1, ALDH1A2, PECAM1, NABP1, RAB31, SCN9A, NR3C1, CPM, CPEB2, CALCOCO1, OGFRL1, CARD16, PSTPIP2, CNR1, MCTP2, MYO15B, TMEM255B, S100A11, MBNL2, MLKL, ARID5A, CASP5, CSF3R, TBX18, PROCR, KIAA0513, MAP3K8, INPP4B, TRIM38, ST3GAL6, ZMAT3, SPRY3, EDA2R, CHI3L1, ABCC6, NLRC4, HHIPL1, GSG1L, BCL2A1, GABRA4, PIK3R5, GGTA1, GSAP, ENPP4, CD177, NRP1, FAS, LRRC4, CATSPERE, LYZ, SLC8B1, ZEB1, ARHGAP31, ALDH2, DSC2, IL6R, PGLYRP1, DOCK8, CD38, IL17RA, AQP9, CFLAR, TDRD10, ELF4, CD74, PRSS12, NFAM1, ATP2C2, TMOD2, SIRPB2, LRMDA, STX11, TBC1D9, SERPINB9, SATB2, LONRF3, COL8A1, SLC40A1, CCDC88B, BPNT1, FBLN5, ABCA13, PPARG, WLS, IKZF1, SETD7, ITGA9, MFAP3L, TSHR, SLC16A7, IPCEF1, CFTR, P2RY6, PRKCD, CSF1R, RXFP1, APBB1IP, RAB27A, PRDM1, HCAR2, PUS10, DSCAM, CTSB, FYB1, CSMD1, SLC26A4, CHODL, IRAK3, KCNJ15, SP100, ETHE1, BCL6, ELF1, ALPK1, CCPG1, LRRC8C, BST1, CMPK2, NR3C2, STAB1, MICAL1, PSTPIP1, ST3GAL1, DENND3, IL13RA1, ADCY4, SGPP2, RUNX1, SCML1, MEGF9, TMEM52B, PTCHD4, TMEM45B, TCIRG1, TRPM6, SERPINB1, UGCG, RALYL, HCK, KCNQ1, RIPOR3, TNFAIP3, P2RY12, MAP3K5, SQOR, TM6SF1, ANXA3, NFATC2, LAPTM5, KCNJ2, CPED1
Column: 41467_2025_59596_MOESM3_ESM.xlsx-Supplementary_Data_S3-Unnamed_7

Genes (233): CFAP70, NR3C1, GNS, SPI1, CYP7B1, ECHDC2, FAM20A, DAB2, ANTXR2, DAPP1, PLXNA2, ABCC6, WFDC2, CFLAR, GAS6, TFEC, TG, SYNE3, CFAP161, AHRR, HLA-E, CD177, SEMA3C, ADGRE3, GCH1, CSF3R, RUNX1, STAMBPL1, ATOSA, ST3GAL1, FOXP2, FUCA1, SETD7, MYO1F, SLC15A1, OLFM4, FCGR1A, SYK, PIK3R5, CCSER1, LAPTM5, FCGR2A, NLRC5, TRHDE, GABRE, TSHR, S100A9, PXDC1, IL1RAP, PTPMT1, CPM, AK9, SDCBP, MFAP3L, CPED1, P2RY6, TRIM22, CCDC178, ABCB4, ARHGAP24, NEDD9, PON3, CMYA5, EMILIN2, NLRC4, BST1, CTSS, OSBPL11, ZNF808, KLF5, SLC16A3, IRF8, LYST, TDRD7, LONRF3, TRPM2, SIRPA, TMEM255B, CYP1B1, NRP1, ITGA9, TTC29, LRRK2, LCP2, HLA-A, DHRS3, STAB1, APBB1IP, IL6ST, PECAM1, COL8A1, FAS, MYRFL, SP100, DSCAM, IL18R1, SLA, SEMA6D, CASP1, AQP9, NCF2, TRIB3, PRKCE, ERN1, MFSD6, ENTPD1, HLA-B, SERPINB1, ANKRD22, SPRY3, TACC1, HVCN1, ATP2C2, IFI16, KBTBD12, OGFRL1, SLPI, MYO15B, RAB29, JAK2, PPARG, GSAP, FOSL2, ST8SIA4, PSTPIP2, INPP4B, BANK1, ELF1, CD55, PADI2, CYBB, TMOD2, PTCHD4, SCN9A, TBX18, ANXA1, STAT4, STX11, VIM, FYB1, CATSPERE, B2M, DNASE2, NPAS2, P2RY13, S100A11, PAX5, LRMDA, ZNF83, CPEB4, TDRD10, ZEB1, CHODL, SQOR, CSMD1, CPQ, TMEM45B, HCK, SLFN5, CD38, CEACAM1, MTARC2, SMARCA2, FBLN5, TET2, IRAK3, TRPM6, MAP3K8, RAB27A, SGPP2, LPCAT2, MCTP2, CARD16, TNFRSF1B, ST8SIA6, PLSCR1, CFTR, PLAGL1, DENND3, EPAS1, HCAR2, ALDH1A2, MEF2C, ANXA3, USP6, ADGRG3, ASAH1, CCPG1, CD302, ANXA2, DOCK8, PARVA, NABP1, CHI3L1, OLR1, RXFP1, SLC26A4, IL6R, TBC1D9, STK32A, ZMAT3, FLI1, HLA-C, PAG1, ARHGAP31, KCNK13, IPCEF1, QPCT, DPYD, SLC40A1, MBNL2, WLS, TNFAIP3, ABCA5, ENPP4, CASP5, PRDM1, NDRG1, ABCC3, TNFRSF10D, ACSL1, CTSB, MAP3K5, KIAA0513, CENPT, ALPK1, ITGAM, TMEM106A, SP140L, MLKL, PLBD1, TFPI2, LY75
Column: 41467_2025_59596_MOESM3_ESM.xlsx-Supplementary_Data_S3-Unnamed_10

Genes (256): ALK, GABRA4, OLFM4, SPRY3, P2RY12, PADI2, IKZF1, AQP9, BANK1, LAPTM5, CD74, CSF1R, GRN, CPED1, ZNF83, SEMA3C, SEMA6D, IFI16, ZMAT3, JAK2, NABP1, TBX18, P2RY13, CD55, TRIM38, CMYA5, CENPT, GNS, ST8SIA6, SLC16A7, FLI1, DPYD, WLS, NRP1, CPNE3, LNPK, SH3RF2, BST1, CARD16, WFDC2, CFTR, TMEM45B, TIFA, SERPINB1, INPP4B, IRF8, NFAM1, HP, PSTPIP1, YAF2, HCAR2, LCP2, PLSCR1, TRHDE, ANXA1, CSF3R, CMPK2, NR3C1, CASP5, TCP11L2, KLF5, TFPI2, EYA4, ALPK1, STK32A, DSC2, CFLAR, BMX, ENTPD1, GCH1, CLEC1A, STAB1, SP100, FTCDNL1, MEF2C, ARHGAP24, DNASE2, DSCAM, S100A8, SERPINB6, LYST, DNAH1, P2RY6, TDRD10, RUNX1, QPCT, CEBPA, IPCEF1, BCL6, CTSB, NPAS2, CD38, CAST, RAB27A, IL13RA1, STOM, CFAP70, PECR, TMEM52B, C3, CCDC178, CNR1, GABRB1, HHAT, MYO15B, ALOX5, CPQ, CSMD1, SCN9A, SLC15A1, PUS10, ABCA13, ANTXR2, ATP2C2, STX11, ASAH1, TRPM6, CATSPERE, KCNJ15, PECAM1, SIRT2, PRDM1, APBB1IP, SMARCA2, LRRK2, OLR1, CYBB, TNFRSF1B, CAV2, RXFP1, CCSER1, GGTA1, FYB1, SLC26A4, FAS, ELF1, PON3, LRMDA, IGSF6, ZEB1, SLC40A1, ST8SIA4, PTCHD4, PLXNA2, LY75, LRRK1, NDRG1, NFKB1, IRAK3, DENND3, NR3C2, TRIM22, CCDC30, TFEC, FOXP2, IL1RAP, CPEB2, IL6R, VIM, CPM, PSTPIP2, LIMCH1, SCIN, CDO1, DAPP1, MFAP3L, ECHDC2, SLA, EPS8, MAP3K5, SHE, CTBS, MAP3K8, TSHR, ANXA3, S100A9, PXDC1, PLAGL1, TLR2, NCF2, ARID5A, CASP1, MCTP2, ITGAM, CD177, KIAA0513, SYK, CHI3L1, PARP9, IL17RA, CCPG1, NLRC4, ELF4, MLKL, PCDHB8, DACH1, SPI1, STAMBPL1, CYP1B1, ABCC6, TMOD2, KCNK13, MGAT4A, FBLN5, BCL2A1, ITIH4, RETREG1, SPAG1, FCGR1A, OSBPL11, DOCK8, TRPM2, GPR34, TET2, MBNL2, SLPI, GABRE, PRAM1, SGPP2, CHCHD7, SDCBP, N4BP2L1, GLRX, LYZ, RALYL, KCNJ2, IL6ST, TNFAIP3, ALDH2, CYP7B1, SQOR, SETD7, DNAJB9, OGFRL1, MTARC2, PAX5, LRP10, PPARG, HGF, MTUS1, PTPMT1, SERPINI1, FAM20A, ALDH1A2, SP140L, ARHGAP15, ENPP4, ANKRD22, ABCA5, SLC16A3, GSAP, CDKN1A, AHRR, ADAMTS5, LONRF3, TTC29
Column: 41467_2025_59596_MOESM3_ESM.xlsx-Supplementary_Data_S3-Unnamed_13

Genes (22): P2RY13, IL1B, ENTPD1, CX3CR1, FOXP2, CHI3L1, APOE, ADRB2, FLI1, ITGAM, SPI1, PROS1, CSF1R, HEXB, TGFBR1, APBB1IP, P2RY12, GPR34, MYO1F, CYBB, MEF2C, ARHGAP15
Column: 41467_2025_59596_MOESM3_ESM.xlsx-Supplementary_Data_S8-Supplementary_Data_S8_related_to_Figure_4j_Curated_list_of_genes_that_specify_human_microglia_and_mature_human_microglia_identity

Genes (21): SAT1, ZFP36, C3, C1QA, ITM2B, CD74, A2M, SPP1, CD81, ACTB, SLCO2B1, CTSB, PSAP, LAPTM5, FOS, HLA-B, DUSP1, TGFBR2, B2M, HLA-DRA, FTL
Column: 41467_2025_59596_MOESM3_ESM.xlsx-Supplementary_Data_S8-Unnamed_2

Genes (57): MAP1B, STMN1, TOP2A, APOE, RTN1, PLTP, NRXN1, TUBA1B, CKS1B, APOC1, MAD2L1, BASP1, GPM6A, HMGB2, BTG2, CKS2, ITM2B, NUSAP1, SRGN, H4C3, H2AZ1, FCGR3A, NNAT, SMC4, CD37, SOX4, SOX2, UCHL1, SOX11, RHOB, STMN2, MKI67, JUNB, TUBB, HTRA1, TYMS, RNASET2, KPNA2, PCLAF, DCX, TUBB2B, TUBB2A, DUSP1, C3, TCF4, NFIB, TUBA1A, TK1, CEBPD, HMGN2, RGS1, CENPF, CDK1, SLC1A3, FPR1, FCGR1A, MARCKSL1
Column: 41467_2025_59596_MOESM3_ESM.xlsx-Supplementary_Data_S9-Unnamed_2

Genes (241): NCCRP1, H3-3A, FAM89A, BNIP3, IRF8, S100A8, CASP1, LAPTM5, KLF5, PPARG, RBM47, EGR2, BRI3, ANKRD22, AK3, FYB1, GYPC, COL1A2, CRABP2, DLK1, PRDX5, SLC34A2, SPI1, ELOVL3, HLA-A, CREG1, ANXA3, CORO1A, GLRX, ORM1, EMB, RAB27A, ITGA1, CXXC5, CLMP, GLRX2, JUN, CANX, SNX10, CKMT1B, EPS8, PLIN2, GPX1, SOAT1, CD74, TRIB1, S100A11, STAT3, AZI2, BATF, ENPP4, CD164, SRGAP1, FOS, STX11, ELOVL4, AIF1, SERPINH1, EEA1, NQO2, LIN28A, S100A10, ATF5, SDCBP, LAMP2, ANXA5, SPART, TAGLN, NES, FZD2, S100P, GNS, TMSB4X, COX7B, H3-3B, HMGA1, CHI3L1, ITM2C, HLA-DPB1, SLPI, MGST1, PRSS12, BAX, CCND1, PROCR, EPB41L3, CD55, HMGA2, CTTN, KRT17, HLA-E, METTL9, AIFM2, ALAS1, ANXA2, NCOA4, USP33, S100A12, SOD2, LPGAT1, CENPV, SOX2, LCN2, CES1, RHOBTB3, CIITA, SYNE1, GNG5, HSBP1L1, KIF1A, CAPN2, RBP4, DRAM1, TECR, TRIB3, MAFF, CFLAR, FRMD4B, PRDX2, CSTA, SQOR, MARCKSL1, ECH1, SERPINB1, PFDN2, LAPTM4A, CKMT1A, CD38, PTMS, FBLN5, CAT, C3, TUBB2B, MSRB1, TKT, HLA-C, SLC7A2, IFITM2, TMEM54, EFHD1, ANXA1, HLA-DPA1, HLA-F, HP, MT1X, IGFBP2, MAFB, RGS10, HLA-DRB1, CYCS, FBXO9, ENTPD1, PLXDC2, S100A9, PDHA1, STOM, USP44, SYT1, TAGLN2, FSCN1, ORM2, HSP90AB1, COL18A1, HLA-B, ARG1, COL2A1, BATF3, WFDC2, HLA-DRA, CSF3R, HCAR2, PI3, OGFRL1, VIM, TCF4, APMAP, IL1RAP, BTN3A2, SLC7A7, PKP2, CEBPB, ACSL1, VWA3A, TNNT1, HLA-DQB1, ALDH2, PTMA, ABHD5, TNFRSF12A, PEX3, LST1, DUSP4, HLA-DMA, RAB13, OLR1, GXYLT2, TPD52L1, QPCT, CAST, SAT1, FAR2, TAL1, TMED5, LGALS1, HCLS1, HLA-DMB, PTN, GSTO1, ACADL, FLNC, MTDH, CLDN6, CEBPA, AGPAT2, AKAP12, JUNB, FTL, MAL2, CHCHD10, ALOX5AP, APBB1IP, S100A16, PYGL, COX7A2L, LOXL4, TNFAIP6, AQP9, TCF7L1, CDA, SFRP1, HLA-DQA1, SH3BP5, BHLHE41, IDH2, GM2A, THY1, RTN3, AKAP5, CXCR4, PGM1, B4GALT1
Column: 41467_2025_59596_MOESM3_ESM.xlsx-Supplementary_Data_S10-Supplementary_Data_S10_Regression_analysis_for_the_first_pooled_screen

Genes (412): SUPT16H, TSPO, CCPG1, IRF8, ANXA3, GAL3ST4, SPAG1, PSTPIP1, SATB1, GINS2, S100A9, RTN4, CDH11, PTPN12, TKT, PSIP1, NCF1, AZI2, PLSCR1, METTL9, NIBAN1, NUCKS1, IPCEF1, PPARG, PLBD1, CUBN, PECR, CFLAR, TAGLN, SRSF3, ZNF691, PAK1, OLFM2, CSRP2, SH3BGRL, COL8A1, NASP, FLNA, CLSPN, MCM6, GCH1, PDGFD, LST1, VIM, EMP3, TMEM97, BCL2A1, RHOBTB3, TMEM273, ATP6V1E1, HSP90AB1, TTC39C, S100A11, PNRC1, CDC50A, RGS7, RNF149, EIF5A, SLC16A3, ENTPD1, PGLYRP1, OLFM4, CHRM3, LDHA, KIAA0513, MAP1B, STAT3, TAL1, NME1, IRAK3, JUN, CEBPB, SLA, ZFP36L1, ATP5MC1, CYBB, BHLHE41, HMGB3, PI3, PNP, CD38, OCIAD2, CEBPA, SET, PAICS, MT1X, YBX3, TSR1, PTMA, MYL12A, SULT1C4, RAB31, DSC2, VPS25, FCGR1A, IFI16, TMSB10, RELL1, FLT1, THBS1, BATF3, RSRP1, NT5DC2, SMC4, LPGAT1, RAB27A, GTF2B, IKZF1, CHI3L2, FAM107B, HCAR2, C12orf57, FGF13, EGR2, GCA, HNRNPA1, SGPP2, SPARC, MMD, SPHK1, IFRD1, TUBB, ACAP2, NPW, S100A16, ST8SIA6, CBX5, CPD, CSF3R, RPS27, STX11, CD70, GPR160, YBX1, LSM4, NICOL1, TNFRSF10D, OAZ1, GPR84, H4C3, SQOR, TPX2, TFEC, TMEM255B, FAS, PA2G4, SAT2, PLXDC2, RAP1B, NKX2-5, CHCHD7, GPX1, PARP1, ZFP36, SLC26A4, TNFAIP8, TARS1, SLC7A7, EMILIN2, CNTNAP2, SH3BGRL3, PLEK, ETHE1, GINM1, RFLNB, FLI1, DNMT1, TNFRSF12A, GPX4, CENPH, PFKP, TNFRSF9, PGP, CSTB, GCSH, DPEP1, SH3BP5, OLR1, PCBD1, HMCN1, TUBA1B, CTNNAL1, ZNF503, LAPTM4B, LTA4H, GRB2, LIMD2, MCM7, MME, PLAUR, GYPC, ATXN1, TAPBP, PRKDC, ALDH2, COL4A2, TMEM132A, MAP1LC3B, LAPTM5, MCM3, NKG7, CDH2, FOS, OTULINL, TRIB3, HSP90AA1, SDCBP, ADAM9, ARID3A, ANXA1, ATP6V0E1, TMEM98, TMPO, SYTL1, COL4A1, ERV3-1, RBP4, WLS, CSE1L, CASP5, MRPS34, CLEC1A, MT2A, GSTP1, SMARCA2, TMSB4X, TACSTD2, CXXC5, GLRX, ALOX5AP, CENPF, IL1RAP, LMNB1, NPM1, CXCL1, CENPV, FKBP4, GM2A, YPEL5, RPL8, SPI1, EPB41L3, SEMA4A, MRPL3, H2AJ, LMNA, MEGF9, KREMEN2, CKS1B, ENO1, HNRNPDL, SLPI, ATP2C2, UGCG, USP44, SAT1, SELL, CADM3, OGFRL1, PCLAF, GABRE, TRIB1, ATP6V1F, RAB13, TPBG, APBB1IP, ELMO1, ZFP36L2, TYRO3, CCDC25, EIF2B4, GTPBP1, DOCK8, TRPM2, CASP4, MYL12B, CD14, IL17RA, MSRB1, ZMAT3, HMGB1, TXN, KRT18, RPL22L1, NLRC4, HAPLN3, EIF1, GRN, PON3, TNFRSF10A, ANKRD22, IGF2R, ZNF91, PXDC1, ZBED11, PSMD2, NXPE3, LAPTM4A, RPA3, CDO1, SERBP1, FCER1G, ST3GAL6, MCM4, THEMIS2, NPDC1, NAP1L1, GLIPR1, S100A8, PEG10, ETS1, CCND3, TMPRSS11E, NFKBIA, ALDH1A1, BIRC5, CSRP1, ACKR1, AKR1B1, GMNN, PDXK, CCDC85B, NEBL, ATP6V0B, SLC7A2, BRI3, PTN, NQO2, GAS6, SIPA1L2, FTH1, HSPE1, RPS3, CD44, APOB, DACH1, FYB1, NRP1, HMGN1, KPNA2, CA11, IGSF6, RRAGD, TPT1, IL1B, MAFB, ALOX5, PTPRG, STMN1, PRAM1, LRP10, KIF21A, PGAM1, AIF1, DEK, NCF2, FKBP1A, NUCLEOLIN, CLEC4E, STAB1, ATF5, MYO1F, CYSTM1, CHRNA5, MAF, CPEB4, NR3C1, GPATCH4, ELOVL4, S100P, KRT8, BATF, BRCA1, HNRNPR, SYT17, MARCO, PNPLA8, RBM47, C1orf54, EIF3K, ITM2B, SESN3, HSPD1, TTC14, TANC2, NFAM1, ARPC1B, CCT2, NCEH1, IDH1, CAMP, ACAT2, APAF1, HELLS, FEN1, SOD2, PPP1R14B, ANOS1, CPM, TAGLN2, HNRNPD, RFC3, RRM1, MSRA, CARD16, JAML, N4BP1, CLEC5A, RFLNA, CASP1, CD55, SERPINB1
Column: 41467_2025_59596_MOESM3_ESM.xlsx-Supplementary_Data_S11-Supplementary_Data_S11_Regression_analysis_for_the_second_pooled_screen

Paper: PMC12152180
